Paper: PMC10275994
Source: Rummagene, which extracts columns of genes from supplementary tables. Genes are given as human symbols even where the study used another organism, and not in the table's order.

Column: mmc6.xlsx-B-ligand
Caption: samples, 43 had a higher score in AML, and 277 remained unchanged (Figure S3A, **Table S5**)  Table S5. Cell-cell interaction results, related to Figure 4
Genes (19): ADAM28, APP, B2M, CD22, CD34, HLA-A, ICAM1, ICAM3, IL4R, LGALS1, LGALS9, MIF, PTPRC, SELL, SELPLG, TGFB1, TGFBR1, TNFSF13, TNFSF13B

Column: mmc6.xlsx-B-receptor
Caption: samples, 43 had a higher score in AML, and 277 remained unchanged (Figure S3A, **Table S5**)  Table S5. Cell-cell interaction results, related to Figure 4
Genes (15): APLP2, CD22, CD34, CD44, CD74, CXCR4, HLA-E, IL2RG, ITGA4, ITGB2, PTPRC, SELL, TGFBR2, TNFRSF13C, TNFRSF14

Column: mmc6.xlsx-CD4_M-ligand
Caption: samples, 43 had a higher score in AML, and 277 remained unchanged (Figure S3A, **Table S5**)  Table S5. Cell-cell interaction results, related to Figure 4
Genes (31): ADAM15, ADAM17, ADAM28, ALCAM, ANGPT1, APP, B2M, CD34, CD58, CD59, CD6, CLEC2D, FLT3LG, GRN, HLA-A, ICAM2, ICAM3, IL6R, ITGB1BP1, KLRB1, LGALS1, LGALS3BP, LGALS9, MIF, SELL, SELPLG, TGFB1, TGFBR1, TIMP1, TIMP2, TNFSF13

Column: mmc6.xlsx-CD4_M-receptor
Caption: samples, 43 had a higher score in AML, and 277 remained unchanged (Figure S3A, **Table S5**)  Table S5. Cell-cell interaction results, related to Figure 4
Genes (23): ALCAM, APLP2, CD2, CD34, CD44, CD6, CD63, CD74, CLEC2D, CXCR4, FLT3, HLA-E, IL6ST, ITGA4, ITGAL, ITGB1, ITGB2, KLRB1, PTPRC, SELL, TGFBR2, TNFRSF14, TNFRSF1B

Column: mmc6.xlsx-CD4_N-ligand
Caption: samples, 43 had a higher score in AML, and 277 remained unchanged (Figure S3A, **Table S5**)  Table S5. Cell-cell interaction results, related to Figure 4
Genes (23): ADAM28, ALCAM, APP, B2M, CD34, CD58, CD59, CD6, FLT3LG, HLA-A, ICAM2, ICAM3, ICOSLG, IL4R, IL6R, LGALS1, LGALS9, MIF, SELL, SELPLG, TGFB1, TGFBR1, TNFSF13

Column: mmc6.xlsx-CD4_N-receptor
Caption: samples, 43 had a higher score in AML, and 277 remained unchanged (Figure S3A, **Table S5**)  Table S5. Cell-cell interaction results, related to Figure 4
Genes (19): ALCAM, APLP2, CD2, CD34, CD44, CD6, CD74, CTLA4, CXCR4, FLT3, HLA-E, IL2RG, IL6ST, ITGA4, ITGB2, PTPRC, SELL, TGFBR2, TNFRSF14

Column: mmc6.xlsx-CD8_M-ligand
Caption: samples, 43 had a higher score in AML, and 277 remained unchanged (Figure S3A, **Table S5**)  Table S5. Cell-cell interaction results, related to Figure 4
Genes (36): ADAM15, ADAM17, ADAM28, ALCAM, ANGPT1, APP, B2M, CD58, CD59, CD6, CLEC2D, CTSD, FLT3LG, GRN, HLA-A, HLA-B, HLA-E, ICAM2, ICAM3, IFNG, ITGA4, ITGB1BP1, KLRB1, KLRD1, LGALS1, LGALS3BP, LGALS9, MIF, SELPLG, TGFB1, TGFBR1, TIMP1, TIMP2, TNF, TNFSF13, VCAM1

Column: mmc6.xlsx-CD8_M-receptor
Caption: samples, 43 had a higher score in AML, and 277 remained unchanged (Figure S3A, **Table S5**)  Table S5. Cell-cell interaction results, related to Figure 4
Genes (32): ALCAM, APLP2, APP, CD2, CD44, CD6, CD63, CD74, CD8A, CLEC2D, CXCR4, ENG, FLT3, HLA-E, IFNGR1, IFNGR2, ITGA4, ITGAL, ITGB1, ITGB2, KLRB1, KLRD1, KLRK1, PTPRC, SELL, TGFBR1, TGFBR2, TGFBR3, TNFRSF14, TNFRSF1A, TNFRSF1B, VCAM1

Column: mmc6.xlsx-CD8_N-ligand
Caption: samples, 43 had a higher score in AML, and 277 remained unchanged (Figure S3A, **Table S5**)  Table S5. Cell-cell interaction results, related to Figure 4
Genes (27): ADAM28, ALCAM, APP, B2M, CD22, CD34, CD47, CD58, CD59, CD6, FLT3LG, HLA-A, HLA-E, ICAM2, ICAM3, ICOSLG, IL6R, LGALS1, LGALS9, MIF, PTPRC, SELL, SELPLG, SEMA4D, TGFB1, TGFBR1, TNFSF13

Column: mmc6.xlsx-CD8_N-receptor
Caption: samples, 43 had a higher score in AML, and 277 remained unchanged (Figure S3A, **Table S5**)  Table S5. Cell-cell interaction results, related to Figure 4
Genes (23): ALCAM, APLP2, CD2, CD22, CD34, CD44, CD6, CD74, CD8A, CXCR4, FLT3, HLA-E, ICOS, IL6ST, ITGA4, ITGB2, KLRK1, PLXNB2, PTPRC, SELL, SIRPG, TGFBR2, TNFRSF14

Column: mmc6.xlsx-CD14_Mono-ligand
Caption: samples, 43 had a higher score in AML, and 277 remained unchanged (Figure S3A, **Table S5**)  Table S5. Cell-cell interaction results, related to Figure 4
Genes (44): ADAM10, ADAM15, ADAM17, ADAM28, ANGPT1, ANXA1, APP, B2M, CALR, CD14, CD34, CD47, CD99, CTSD, GRN, HBEGF, HLA-A, HLA-B, HLA-C, ICAM1, ICAM2, ICAM3, IL1B, ITGAL, ITGB1BP1, LAMA5, LGALS1, LGALS3BP, LGALS9, LILRB4, MDK, MIF, SELL, SELPLG, SEMA4D, SIRPA, TGFB1, TGFBR1, THBS1, TIMP1, TIMP2, TNFSF13, TYROBP, VCAN

Column: mmc6.xlsx-CD14_Mono-receptor
Caption: samples, 43 had a higher score in AML, and 277 remained unchanged (Figure S3A, **Table S5**)  Table S5. Cell-cell interaction results, related to Figure 4
Genes (36): APLP2, APP, CD34, CD44, CD47, CD63, CD74, CXCR4, ENG, FPR1, HLA-E, ICAM1, IL1RAP, ITGA4, ITGA5, ITGA6, ITGAL, ITGAM, ITGB1, ITGB2, LAIR1, LILRB2, LRP1, NOTCH2, PILRA, PLXNB2, PTPRC, SDC4, SELL, SIRPA, TGFBR1, TGFBR2, TNFRSF14, TNFRSF1A, TNFRSF1B, TREM1

Column: mmc6.xlsx-CD16_Mono-ligand
Caption: samples, 43 had a higher score in AML, and 277 remained unchanged (Figure S3A, **Table S5**)  Table S5. Cell-cell interaction results, related to Figure 4
Genes (35): ADAM10, ADAM15, ADAM17, ADAM28, ANGPT1, ANXA1, APP, B2M, CALR, CD14, CD99, CTSD, GRN, HLA-A, HLA-B, HLA-C, ICAM2, ICAM3, ICAM4, IL1B, ITGB1BP1, LGALS1, LGALS3BP, LGALS9, MDK, MIF, SELPLG, SEMA4D, TGFB1, TGFBR1, TIMP1, TIMP2, TNFRSF14, TNFSF13, VCAN

Column: mmc6.xlsx-CD16_Mono-receptor
Caption: samples, 43 had a higher score in AML, and 277 remained unchanged (Figure S3A, **Table S5**)  Table S5. Cell-cell interaction results, related to Figure 4
Genes (31): APLP2, APP, CD44, CD63, CD74, CXCR4, ENG, FPR1, HAVCR2, HLA-E, IL1RAP, ITGA4, ITGA5, ITGAL, ITGB1, ITGB2, LILRB1, LILRB2, LRP1, NOTCH1, NOTCH2, PILRA, PLXNB2, PTPRC, SELL, TGFBR1, TGFBR2, TNFRSF14, TNFRSF1A, TNFRSF1B, TRAF5

Column: mmc6.xlsx-cDC-ligand
Caption: samples, 43 had a higher score in AML, and 277 remained unchanged (Figure S3A, **Table S5**)  Table S5. Cell-cell interaction results, related to Figure 4
Genes (37): ADAM10, ADAM15, ADAM17, ADAM28, ANGPT1, APP, B2M, CD34, CD59, CD99, CDH1, CTSD, DLL1, GRN, HBEGF, HLA-A, ICAM2, ICAM3, ITGB1BP1, LGALS1, LGALS3BP, LGALS9, LILRB4, MDK, MIF, PLXND1, SELL, SELPLG, SEMA4A, SEMA4D, TGFB1, TGFBR1, TIMP1, TIMP2, TNFRSF14, TNFSF13, VCAN

Column: mmc6.xlsx-cDC-receptor
Caption: samples, 43 had a higher score in AML, and 277 remained unchanged (Figure S3A, **Table S5**)  Table S5. Cell-cell interaction results, related to Figure 4
Genes (31): APLP2, APP, CD2, CD34, CD44, CD63, CD74, CXCR4, ENG, HAVCR2, HLA-E, ITGA4, ITGA5, ITGAL, ITGAM, ITGB1, ITGB2, LAIR1, NOTCH2, PILRA, PLXNB2, PLXND1, PTPRC, PTPRM, SELL, SEMA4A, TGFBR1, TGFBR2, TNFRSF1A, TNFRSF1B, TRAF5

Column: mmc6.xlsx-CLP-ligand
Caption: samples, 43 had a higher score in AML, and 277 remained unchanged (Figure S3A, **Table S5**)  Table S5. Cell-cell interaction results, related to Figure 4
Genes (32): ADAM10, ADAM15, ADAM17, ADAM28, ANGPT1, APP, CD22, CD34, CTSD, FN1, GRN, HGF, HLA-A, ICAM2, ICAM3, IL6R, ITGB1BP1, LGALS1, LGALS3BP, LGALS9, MDK, MIF, PTPRC, SELL, SELPLG, SEMA4D, TGFB1, TGFBR1, TIMP1, TIMP2, TNFSF13, VCAN

Column: mmc6.xlsx-CLP-receptor
Caption: samples, 43 had a higher score in AML, and 277 remained unchanged (Figure S3A, **Table S5**)  Table S5. Cell-cell interaction results, related to Figure 4
Genes (24): APLP2, APP, CD22, CD34, CD44, CD63, CD74, CXCR4, ENG, IL6ST, ITGA4, ITGA5, ITGAL, ITGAV, ITGB1, ITGB2, NOTCH1, NOTCH2, PLXNB2, PTPRC, SELL, TGFBR2, TNFRSF14, TNFRSF1A

Column: mmc6.xlsx-GMP-ligand
Caption: samples, 43 had a higher score in AML, and 277 remained unchanged (Figure S3A, **Table S5**)  Table S5. Cell-cell interaction results, related to Figure 4
Genes (27): ADAM10, ADAM15, ADAM17, ADAM28, ANGPT1, APP, CD34, CTSD, GRN, HGF, HLA-A, ICAM2, ICAM3, ITGB1BP1, LGALS1, LGALS3BP, LGALS9, MIF, SELL, SELP, SELPLG, TGFB1, TGFBR1, TIMP1, TIMP2, TNFSF13, VCAN

Column: mmc6.xlsx-GMP-receptor
Caption: samples, 43 had a higher score in AML, and 277 remained unchanged (Figure S3A, **Table S5**)  Table S5. Cell-cell interaction results, related to Figure 4
Genes (17): APLP2, APP, CD34, CD44, CD63, CD74, CXCR4, ITGA4, ITGA5, ITGB1, ITGB2, NOTCH2, PTPRC, SELL, SELPLG, TGFBR2, TNFRSF1A

Column: mmc6.xlsx-HSC_MPP-ligand
Caption: samples, 43 had a higher score in AML, and 277 remained unchanged (Figure S3A, **Table S5**)  Table S5. Cell-cell interaction results, related to Figure 4
Genes (26): ADAM10, ADAM15, ADAM17, ADAM28, ANGPT1, APP, CD34, CTSD, GRN, HLA-A, ICAM2, ICAM3, ITGB1BP1, LGALS1, LGALS3BP, LGALS9, MDK, MIF, SELL, SELPLG, SEMA4D, TGFB1, TGFBR1, TIMP1, TIMP2, TNFSF13

Column: mmc6.xlsx-HSC_MPP-receptor
Caption: samples, 43 had a higher score in AML, and 277 remained unchanged (Figure S3A, **Table S5**)  Table S5. Cell-cell interaction results, related to Figure 4
Genes (19): APLP2, APP, CD34, CD44, CD63, CD74, ENG, ITGA4, ITGA5, ITGB1, ITGB2, NOTCH1, NOTCH2, PLXNB2, PTPRC, SELL, TGFBR1, TGFBR2, TNFRSF1A

Column: mmc6.xlsx-Late_Eryth-ligand
Caption: samples, 43 had a higher score in AML, and 277 remained unchanged (Figure S3A, **Table S5**)  Table S5. Cell-cell interaction results, related to Figure 4
Genes (23): ADAM10, ADAM15, ADAM17, ADAM28, ANGPT1, APP, CDH1, COL18A1, CTSD, GRN, HLA-A, ICAM2, ICAM4, ITGB1BP1, KIT, LAMA5, LGALS1, LGALS3BP, LGALS9, TGFB1, TGM2, TIMP1, TIMP2

Column: mmc6.xlsx-Late_Eryth-receptor
Caption: samples, 43 had a higher score in AML, and 277 remained unchanged (Figure S3A, **Table S5**)  Table S5. Cell-cell interaction results, related to Figure 4
Genes (18): APLP2, APP, CD44, CD63, CD74, ENG, EPOR, ITGA4, ITGA5, ITGA6, ITGAE, ITGB1, ITGB2, NOTCH2, TGFBR2, TNFRSF1A, TNFRSF1B, TSPAN5

Column: mmc6.xlsx-Megakaryocytes-ligand
Caption: samples, 43 had a higher score in AML, and 277 remained unchanged (Figure S3A, **Table S5**)  Table S5. Cell-cell interaction results, related to Figure 4
Genes (34): ADAM10, ADAM15, ADAM17, ADAM28, ANGPT1, APP, B2M, CALR, CD34, CTSD, GRN, HLA-A, ICAM2, IL6R, ITGB1BP1, KIT, LAMA5, LAMC1, LGALS1, LGALS3BP, LGALS9, MDK, MIF, SELL, SELP, SELPLG, SEMA4D, TGFB1, THBS1, TIMP1, TIMP2, TNFRSF14, TNFSF13, VCAN

Column: mmc6.xlsx-Megakaryocytes-receptor
Caption: samples, 43 had a higher score in AML, and 277 remained unchanged (Figure S3A, **Table S5**)  Table S5. Cell-cell interaction results, related to Figure 4
Genes (31): APLP2, APP, BCAM, CD34, CD36, CD44, CD47, CD63, CD74, CSF2RB, ENG, HLA-E, IL6ST, ITGA2B, ITGA4, ITGA5, ITGA6, ITGB1, ITGB2, ITGB3, NOTCH1, NOTCH2, PLXNB2, SELL, SELP, SELPLG, TGFBR1, TGFBR2, TNFRSF14, TNFRSF1A, TRAF5

Column: mmc6.xlsx-MEP-ligand
Caption: samples, 43 had a higher score in AML, and 277 remained unchanged (Figure S3A, **Table S5**)  Table S5. Cell-cell interaction results, related to Figure 4
Genes (28): ADAM10, ADAM15, ADAM17, ADAM28, ANGPT1, APP, CALR, CD34, CTSD, GRN, HLA-A, ICAM2, ICAM3, ICAM4, IL1B, ITGB1BP1, KIT, LGALS1, LGALS3BP, LGALS9, MDK, MIF, SELL, TGFB1, TGFBR1, TIMP1, TIMP2, TNFSF13

Column: mmc6.xlsx-MEP-receptor
Caption: samples, 43 had a higher score in AML, and 277 remained unchanged (Figure S3A, **Table S5**)  Table S5. Cell-cell interaction results, related to Figure 4
Genes (21): APLP2, APP, CD34, CD44, CD63, CD74, CSF2RB, ENG, IL1RAP, ITGA2B, ITGA4, ITGA5, ITGB1, ITGB2, NOTCH1, NOTCH2, PTPRC, SELL, TGFBR1, TGFBR2, TNFRSF1A

Column: mmc6.xlsx-Mesenchymal-ligand
Caption: samples, 43 had a higher score in AML, and 277 remained unchanged (Figure S3A, **Table S5**)  Table S5. Cell-cell interaction results, related to Figure 4
Genes (58): ADAM10, ADAM15, ADAM17, ADAM28, ANGPT1, APOE, APP, B2M, BACE2, CALR, CD14, COL14A1, COL18A1, COL1A1, COL1A2, CSF1, CTSD, CXCL12, FBLN1, FBN1, FLT3LG, FN1, GRN, HLA-A, HSPG2, ICAM2, ICAM3, IL1B, IL1RAP, IL6R, ITGA4, ITGB1, ITGB1BP1, JAG1, KIT, KITLG, LAMB1, LAMC1, LGALS1, LGALS3BP, LGALS9, MDK, MIF, NGFR, PTPRF, SEMA4D, SERPINE2, TF, TGFB1, TGFBR1, THBS1, TIMP1, TIMP2, TNC, TNFRSF14, TNFSF13, VCAM1, VCAN

Column: mmc6.xlsx-Mesenchymal-receptor
Caption: samples, 43 had a higher score in AML, and 277 remained unchanged (Figure S3A, **Table S5**)  Table S5. Cell-cell interaction results, related to Figure 4
Genes (39): APLP2, APP, CD44, CD46, CD47, CD63, CD74, CSF3R, CXCR4, ENG, EPOR, FLT3, HLA-E, IL1R1, IL1RAP, IL6ST, INSR, ITGA4, ITGA5, ITGA6, ITGB1, ITGB2, KIT, LRP1, NCSTN, NGFR, NOTCH2, NOTCH3, PLXNB2, PTPRC, SDC1, SDC3, SELL, TFRC, TGFBR2, TNFRSF14, TNFRSF1A, TRAF5, VCAM1

Column: mmc6.xlsx-NK-ligand
Caption: samples, 43 had a higher score in AML, and 277 remained unchanged (Figure S3A, **Table S5**)  Table S5. Cell-cell interaction results, related to Figure 4
Genes (35): ADAM10, ADAM15, ADAM17, ADAM28, ANGPT1, APP, B2M, BAG6, CD34, CD58, CD59, CLEC2D, CTSD, GRN, HLA-A, HLA-B, HLA-E, ICAM2, ICAM3, IFNG, ITGB1BP1, KLRB1, KLRD1, LGALS1, LGALS3BP, LGALS9, MIF, SELL, SELPLG, TGFB1, TGFBR1, THBS1, TIMP1, TIMP2, TNFSF13

Column: mmc6.xlsx-NK-receptor
Caption: samples, 43 had a higher score in AML, and 277 remained unchanged (Figure S3A, **Table S5**)  Table S5. Cell-cell interaction results, related to Figure 4
Genes (32): APLP2, APP, CD2, CD34, CD44, CD47, CD63, CD74, CD8A, CLEC2D, CXCR4, ENG, HLA-E, IFNGR1, IFNGR2, ITGA4, ITGAL, ITGB1, ITGB2, KLRB1, KLRC1, KLRD1, KLRK1, NCR3, NOTCH2, PTPRC, SELL, TGFBR1, TGFBR2, TGFBR3, TNFRSF14, TNFRSF1B

Column: mmc6.xlsx-pDC-ligand
Caption: samples, 43 had a higher score in AML, and 277 remained unchanged (Figure S3A, **Table S5**)  Table S5. Cell-cell interaction results, related to Figure 4
Genes (30): ADAM10, ADAM15, ADAM17, ADAM28, ANGPT1, APP, B2M, BST2, CD34, CTSD, GRN, HLA-A, ICAM2, ICAM3, ITGB1BP1, KIT, LGALS1, LGALS3BP, LGALS9, LILRB4, MIF, SELL, SELPLG, SEMA4D, SEMA7A, TGFB1, TGFBR1, TIMP1, TIMP2, TNFSF13

Column: mmc6.xlsx-pDC-receptor
Caption: samples, 43 had a higher score in AML, and 277 remained unchanged (Figure S3A, **Table S5**)  Table S5. Cell-cell interaction results, related to Figure 4
Genes (26): APLP2, APP, CD34, CD44, CD63, CD74, CSF2RB, CXCR4, ENG, HLA-E, ITGA4, ITGA5, ITGB1, ITGB2, LAIR1, LILRA4, NCSTN, NOTCH2, PLXNB2, PTPRC, SELL, TGFBR1, TGFBR2, TNFRSF1A, TNFRSF1B, TNFRSF21

Column: mmc6.xlsx-Plasma-ligand
Caption: samples, 43 had a higher score in AML, and 277 remained unchanged (Figure S3A, **Table S5**)  Table S5. Cell-cell interaction results, related to Figure 4
Genes (26): ADAM15, ADAM17, ADAM28, ANGPT1, APP, B2M, CTSD, GRN, HLA-A, ICAM2, ICAM3, IL6R, ITGB1BP1, LGALS1, LGALS3BP, LGALS9, MDK, MIF, SELPLG, TGFB1, TGFBR1, TIMP1, TIMP2, TNFRSF14, TNFSF13, TNFSF13B

Column: mmc6.xlsx-Plasma-receptor
Caption: samples, 43 had a higher score in AML, and 277 remained unchanged (Figure S3A, **Table S5**)  Table S5. Cell-cell interaction results, related to Figure 4
Genes (19): APLP2, APP, CD44, CD63, CD74, CXCR4, HLA-E, IL6ST, ITGA4, ITGB1, ITGB2, PTPRC, SDC1, SELL, TNFRSF13B, TNFRSF14, TNFRSF17, TNFRSF1A, TRAF5

Column: mmc6.xlsx-Pre_B-ligand
Caption: samples, 43 had a higher score in AML, and 277 remained unchanged (Figure S3A, **Table S5**)  Table S5. Cell-cell interaction results, related to Figure 4
Genes (13): ADAM10, ADAM17, ADAM28, APP, CD22, HLA-A, ITGB1BP1, LGALS9, MIF, PTPRC, TGFB1, TGFBR1, TIMP1

Column: mmc6.xlsx-Pre_B-receptor
Caption: samples, 43 had a higher score in AML, and 277 remained unchanged (Figure S3A, **Table S5**)  Table S5. Cell-cell interaction results, related to Figure 4
Genes (14): APLP2, APP, CD22, CD44, CD63, CD74, CXCR4, ITGA4, ITGA5, ITGB1, NOTCH1, NOTCH2, PTPRC, TGFBR2
